Gene lists read by software from the paper's tables and supplementary files (Rummagene). Names were converted to human gene symbols, whatever the organism studied; row order is not kept.

Genes (9): IREB2 CHRNA5 LY6G6C CHRNA3 CLPTM1L CHRNB4 TERT HYKK MSH5
Column: v1.xml-Table_1-Gene

Paper: PMC4636453
